Gene lists read by software from the paper's tables and supplementary files (Rummagene). Names were converted to human gene symbols, whatever the organism studied; row order is not kept.

Genes (2287): A4GALT, A4GNT, AACS, AADAC, AADAT, AANAT, AARS1, AARS2, AASDH, AASS, ABAT, ABCA1, ABCB11, ABCB4, ABCB6, ABCC1, ABCC11, ABCC2, ABCC3, ABCC4, ABCD1, ABCG1, ABCG5, ABCG8, ABHD6, ABL1, ABL2, ABO, ACAA1, ACAA2, ACACA, ACACB, ACAD10, ACAD11, ACAD8, ACAD9, ACADL, ACADM, ACADS, ACADSB, ACADVL, ACAT1, ACAT2, ACER1, ACER2, ACHE, ACLY, ACMSD, ACO1, ACO2, ACOT1, ACOT12, ACOT2, ACOT4, ACOT7, ACOT8, ACOX1, ACOX2, ACOX3, ACP1, ACP2, ACP3, ACP4, ACP5, ACP6, ACSBG2, ACSF2, ACSF3, ACSL1, ACSL3, ACSL4, ACSL5, ACSL6, ACSM1, ACSM2A, ACSM3, ACSM4, ACSM5, ACSS1, ACSS2, ACSS3, ACY1, ACY3, ACYP1, ACYP2, ADA, ADA2, ADCY1, ADCY10, ADCY2, ADCY3, ADCY4, ADCY5, ADCY6, ADCY7, ADCY8, ADCY9, ADH1A, ADH1B, ADH1C, ADH4, ADH5, ADH6, ADH7, ADHFE1, ADI1, ADK, ADO, ADPGK, ADPRH, ADSL, ADSS1, ADSS2, AFMID, AGA, AGK, AGL, AGMAT, AGPAT1, AGPAT2, AGPAT3, AGPAT4, AGPAT5, AGPS, AGXT, AGXT2, AHCY, AHCYL1, AHCYL2, AICDA, AK1, AK2, AK3, AK4, AK5, AK7, AK8, AKR1A1, AKR1B1, AKR1B10, AKR1C1, AKR1C2, AKR1C3, AKR1C4, AKR1D1, AKR7A2, ALAD, ALAS1, ALAS2, ALDH18A1, ALDH1A1, ALDH1A2, ALDH1A3, ALDH1B1, ALDH1L1, ALDH1L2, ALDH2, ALDH3A1, ALDH3A2, ALDH3B1, ALDH3B2, ALDH4A1, ALDH5A1, ALDH6A1, ALDH7A1, ALDH8A1, ALDH9A1, ALDOA, ALDOB, ALDOC, ALG1, ALG10, ALG10B, ALG11, ALG12, ALG14, ALG2, ALG3, ALG5, ALG6, ALG8, ALG9, ALKBH8, ALLC, ALOX12, ALOX15, ALOX5, ALOXE3, ALPG, ALPI, ALPL, ALPP, AMACR, AMD1, AMDHD1, AMDHD2, AMPD1, AMPD2, AMPD3, AMT, AMY1A, AMY1B, AMY1C, AMY2A, AMY2B, ANPEP, AOC2, AOC3, AOX1, AP1G1, APIP, APOBEC4, APRT, AQP1, AQP10, AQP2, AQP3, AQP4, AQP5, AQP6, AQP7, AQP8, AQP9, ARCN1, ARG1, ARG2, ARSA, ARSB, ARSD, ART1, ART5, ASAH1, ASL, ASMT, ASNS, ASPA, ASPG, ASRGL1, ASS1, ATG9B, ATIC, ATP10A, ATP10D, ATP11C, ATP1A1, ATP1A2, ATP1A3, ATP1A4, ATP1B1, ATP1B2, ATP1B3, ATP1B4, ATP2A1, ATP2A3, ATP2B1, ATP2B2, ATP2B4, ATP2C1, ATP4A, ATP4B, ATP5F1A, ATP5F1B, ATP5F1C, ATP5F1D, ATP5F1E, ATP5MC1, ATP5MC2, ATP5MC3, ATP5ME, ATP5MF, ATP5MG, ATP5MGL, ATP5PB, ATP5PD, ATP5PF, ATP5PO, ATP6AP1, ATP6V0A1, ATP6V0A2, ATP6V0A4, ATP6V0B, ATP6V0C, ATP6V0D1, ATP6V0D2, ATP6V0E1, ATP6V1A, ATP6V1B1, ATP6V1B2, ATP6V1C1, ATP6V1C2, ATP6V1D, ATP6V1E1, ATP6V1E2, ATP6V1F, ATP6V1G1, ATP6V1G2, ATP6V1G3, ATP6V1H, ATP8A1, ATP8B1, ATP8B4, ATPAF1, ATPAF2, ATRX, AUH, AXL, B3GALNT1, B3GALNT2, B3GALT1, B3GALT4, B3GALT5, B3GALT6, B3GAT1, B3GAT2, B3GNT2, B3GNT3, B3GNT5, B3GNT6, B3GNT9, B4GALNT1, B4GALNT2, B4GALNT3, B4GALNT4, B4GALT1, B4GALT2, B4GALT4, B4GALT5, B4GALT6, B4GALT7, BAAT, BABAM2, BBOX1, BCAP31, BCAT1, BCAT2, BCDIN3D, BCHE, BCKDHA, BCKDHB, BCO1, BCO2, BDH1, BDH2, BHMT, BHMT2, BLK, BLVRA, BLVRB, BMX, BPGM, BPNT1, BPNT2, BRIP1, BST1, BTD, BUD23, C1GALT1, C1GALT1C1, CA1, CA12, CA13, CA14, CA2, CA3, CA4, CA5A, CA5B, CA6, CA7, CA8, CA9, CAD, CANT1, CAPN3, CARM1, CARNS1, CARS2, CAT, CBR1, CBR3, CBR4, CBS, CD38, CDA, CDC14A, CDC25A, CDIPT, CDKN3, CDO1, CDS1, CDS2, CEL, CEPT1, CERCAM, CERK, CERS1, CERS2, CERS3, CERS4, CERS5, CERS6, CERT1, CES1, CES2, CES3, CES5A, CFAP410, CFTR, CH25H, CHAT, CHD1, CHD4, CHD5, CHD9, CHDH, CHIA, CHIT1, CHKA, CHKB, CHPF, CHPF2, CHPT1, CHST1, CHST10, CHST11, CHST12, CHST15, CHST2, CHST3, CHST4, CHST7, CHST9, CHURC1-FNTB, CKB, CKM, CKMT1A, CKMT1B, CKMT2, CLC, CLCF1, CLK1, CLK3, CLK4, CLYBL, CMAS, CMPK1, CMPK2, CMTR2, CNDP1, CNDP2, COASY, COLGALT2, COMT, COMTD1, COPA, COPB1, COPB2, COPE, COPG1, COQ2, COQ3, COQ5, COQ6, COQ7, COX10, COX15, COX17, COX4I1, COX4I2, COX5A, COX5B, COX6A1, COX6A2, COX6B1, COX6B2, COX6C, COX7A1, COX7A2, COX7A2L, COX7B, COX7B2, COX7C, COX8A, COX8C, COXFA4, COXFA4L2, CP, CPNE7, CPOX, CPS1, CPT1A, CPT1B, CPT1C, CPT2, CRAT, CRCP, CROT, CRYZ, CS, CSAD, CSF1R, CSGALNACT1, CSGALNACT2, CSK, CTBP1, CTDSPL2, CTH, CTPS1, CTPS2, CTSA, CTSB, CTSC, CTSD, CTSE, CTSF, CTSH, CTSK, CTSL, CTSO, CTSV, CTSW, CTSZ, CYB5D1, CYB5R1, CYB5R2, CYB5R3, CYB5R4, CYB5R5, CYBRD1, CYC1, CYP11A1, CYP11B2, CYP17A1, CYP19A1, CYP1A1, CYP1A2, CYP1B1, CYP21A2, CYP24A1, CYP26A1, CYP26B1, CYP27A1, CYP2A13, CYP2A6, CYP2A7, CYP2B6, CYP2C18, CYP2C19, CYP2C8, CYP2C9, CYP2D6, CYP2E1, CYP2F1, CYP2R1, CYP39A1, CYP3A4, CYP3A43, CYP3A5, CYP3A7, CYP46A1, CYP4A11, CYP4F11, CYP4F12, CYP4F2, CYP4V2, CYP4Z1, CYP51A1, CYP7A1, CYP7B1, CYP8B1, DAD1, DAO, DARS1, DARS2, DBH, DBI, DBT, DCK, DCT, DCTD, DCXR, DDC, DDO, DDOST, DDR1, DDX1, DDX18, DDX20, DDX23, DDX24, DDX27, DDX39A, DDX39B, DDX42, DDX43, DDX46, DDX47, DDX49, DDX5, DDX56, DDX6, DECR1, DECR2, DEGS1, DEGS2, DERA, DGAT1, DGAT2, DGAT2L6, DGKA, DGKB, DGKD, DGKE, DGKG, DGKH, DGKI, DGKK, DGKQ, DGKZ, DGUOK, DHCR24, DHCR7, DHDDS, DHDH, DHFR, DHODH, DHPS, DHRS3, DHRS4, DHRS4L2, DHRS9, DHTKD1, DHX16, DHX30, DHX36, DHX37, DHX38, DHX9, DIO1, DIO2, DLAT, DLD, DLST, DMAC2L, DMGDH, DNA2, DNM1, DNM1L, DNM3, DNMT3A, DOLK, DOLPP1, DOT1L, DPAGT1, DPEP2, DPM1, DPM3, DPYD, DPYS, DPYSL2, DPYSL3, DQX1, DSE, DTYMK, DUOX1, DUOX2, DUSP1, DUSP10, DUSP14, DUSP16, DUSP18, DUSP19, DUSP22, DUSP23, DUSP29, DUSP3, DUSP6, DUSP9, DUT, DYNC2H1, DYRK2, DYRK4, EARS2, EBP, ECE2, ECH1, ECHDC2, ECHS1, ECI1, ECI2, EEF1A1, EEF1A2, EEF1AKMT2, EEF1AKMT3, EEF2, EGFR, EHHADH, EIF4A2, EIF4A3, ELOVL1, ELOVL2, ELOVL3, ELOVL4, ELOVL5, ELOVL6, ELOVL7, ENGASE, ENO1, ENO2, ENO3, ENOPH1, ENPP1, ENPP2, ENPP3, ENPP6, ENTPD1, ENTPD2, ENTPD3, ENTPD4, ENTPD5, ENTPD6, ENTPD8, EPHA1, EPHA2, EPHA3, EPHA4, EPHA6, EPHA7, EPHA8, EPHB2, EPHB3, EPHB4, EPHX1, EPHX2, EPRS1, EPX, ERBB2, ERBB3, ERBB4, ERCC3, ESCO1, ESCO2, ESD, ETFA, ETFB, ETFBKMT, ETFDH, ETNK1, ETNK2, ETNPPL, EXT1, EXTL1, EXTL2, EXTL3, EYA2, EYA4, EZH1, FAAH, FAAH2, FABP1, FABP12, FABP4, FABP5, FADS1, FADS2, FADS3, FADS6, FAH, FAM20B, FAM227B, FAR1, FAR2, FARS2, FASN, FAXDC2, FBH1, FBP1, FBP2, FCSK, FDFT1, FDPS, FDXR, FECH, FER, FES, FGFR1, FGFR2, FGFR3, FGFR4, FGR, FH, FIG4, FITM1, FLAD1, FLT3, FMO1, FMO2, FMO3, FMO4, FMO5, FNTA, FOLR1, FOLR3, FOSL1, FPGS, FPGT-TNNI3K, FRK, FRMPD2, FTCD, FTH1, FTMT, FTSJ1, FUCA1, FUCA2, FUT1, FUT2, FUT3, FUT5, FUT6, FUT8, FUT9, FXN, FYN, G6PC1, G6PC2, G6PC3, G6PD, GAA, GAD1, GAD2, GAL3ST1, GAL3ST3, GAL3ST4, GALC, GALE, GALK1, GALK2, GALM, GALNS, GALNT1, GALNT11, GALNT15, GALNT18, GALNT2, GALNT3, GALNT5, GALNT8, GALT, GAMT, GANAB, GANC, GAPDH, GAPDHS, GART, GATM, GBA1, GBA2, GBE1, GBGT1, GC, GCAT, GCDH, GCH1, GCK, GCLC, GCLM, GCNT1, GCNT2, GCNT3, GCNT4, GCNT7, GCSH, GDA, GFM1, GFM2, GFPT1, GFPT2, GFUS, GGCT, GGH, GGPS1, GGT1, GGT5, GGT6, GGT7, GGTLC2, GGTLC3, GK, GK2, GK3, GK5, GLA, GLB1, GLB1L, GLCE, GLDC, GLO1, GLOD4, GLRX, GLRX2, GLS, GLS2, GLT6D1, GLT8D1, GLT8D2, GLTP, GLUD1, GLUD2, GLUL, GLYAT, GLYATL1, GLYCTK, GM2A, GMDS, GMPPA, GMPPB, GMPR, GMPR2, GMPS, GNE, GNMT, GNPAT, GNPDA1, GNPDA2, GNPNAT1, GNS, GOT1, GOT1L1, GOT2, GPAA1, GPAM, GPAT4, GPCPD1, GPD1, GPD1L, GPD2, GPHN, GPI, GPLD1, GPT, GPT2, GPX1, GPX2, GPX3, GPX4, GPX5, GPX6, GPX7, GRHPR, GSR, GSS, GSTA1, GSTA2, GSTA3, GSTA5, GSTK1, GSTM1, GSTM2, GSTM4, GSTM5, GSTO1, GSTO2, GSTP1, GSTZ1, GTF2F2, GUCY1A1, GUCY1A2, GUCY1B1, GUCY2C, GUCY2D, GUCY2F, GUK1, GUSB, GYG1, GYG2, GYS1, GYS2, H6PD, HAAO, HACD1, HACD2, HACD3, HACL1, HADH, HADHA, HADHB, HAGH, HAGHL, HAL, HAO1, HAO2, HARS1, HARS2, HAS1, HAS2, HAS3, HCCS, HCN3, HCST, HDC, HDLBP, HEMK1, HEMK2, HEPH, HEXA, HEXB, HGD, HGSNAT, HHAT, HIBADH, HIBCH, HIF1A, HIGD2A, HK1, HK2, HK3, HKDC1, HLCS, HMBS, HMGCL, HMGCLL1, HMGCR, HMGCS1, HMGCS2, HMOX1, HMOX2, HNMT, HOGA1, HPD, HPGD, HPGDS, HPRT1, HPS3, HPSE, HPSE2, HS2ST1, HS3ST2, HS3ST3A1, HS3ST3B1, HS3ST4, HS6ST3, HSD11B1, HSD11B2, HSD17B1, HSD17B10, HSD17B11, HSD17B12, HSD17B14, HSD17B2, HSD17B4, HSD17B6, HSD17B7, HSD17B8, HSD3B1, HSD3B2, HSD3B7, HTATIP2, HYAL1, HYAL3, HYAL4, HYI, IARS1, IARS2, ICMT, IDH1, IDH2, IDH3A, IDH3B, IDH3G, IDI1, IDI2, IDO1, IDS, IDUA, IFIH1, IGF1R, IL18BP, IL4I1, IMPA1, IMPA2, IMPDH1, IMPDH2, INMT, INPP1, INPP4A, INPP4B, INPP5A, INPP5B, INPP5D, INPP5E, INPP5F, INPP5J, INPPL1, INSR, INSRR, IP6K2, IPMK, IPPK, IREB2, ISYNA1, ITK, ITPA, ITPK1, ITPKA, ITPKB, ITPKC, IVD, JAK1, JAK2, JMJD7-PLA2G4B, KANK1, KARS1, KATNA1, KATNAL1, KATNAL2, KDSR, KHK, KIAA0319, KIT, KL, KMO, KMT2A, KMT2E, KMT5B, KPNA6, KYAT1, KYAT3, KYNU, L2HGDH, LALBA, LAP3, LARS1, LARS2, LCAT, LCLAT1, LCMT2, LCT, LDHA, LDHAL6A, LDHAL6B, LDHB, LDHC, LDHD, LDLR, LENEP, LGALS13, LGSN, LHPP, LIAS, LIPA, LIPC, LIPE, LIPF, LIPG, LIPT1, LIPT2, LMTK2, LOC102724197, LPCAT1, LPCAT2, LPCAT3, LPCAT4, LPGAT1, LPIN1, LPIN2, LPO, LRAT, LRP2, LRTOMT, LSS, LTA4H, LTC4S, LYPLA1, MACROD1, MAN1A1, MAN1A2, MAN1B1, MAN1C1, MAN2A1, MAN2A2, MAN2B1, MAN2C1, MANBA, MANSC1, MAOA, MAOB, MAP2K1, MAP2K2, MAP2K5, MAP2K6, MAP2K7, MARS2, MAT1A, MAT2A, MAT2B, MATK, MBOAT1, MBOAT2, MBOAT7, MCAT, MCCC1, MCCC2, MCEE, MCM4, MCM9, MDH1, MDH1B, MDH2, MDP1, ME1, ME2, ME3, MECR, MEPCE, MERTK, MET, METTL13, METTL15, METTL16, METTL17, METTL18, METTL21A, METTL21C, METTL4, METTL5, METTL6, METTL8, MGAM, MGAT1, MGAT2, MGAT3, MGAT4A, MGAT4B, MGAT4C, MGAT5, MGLL, MGST1, MGST2, MIA3, MIF, MINPP1, MIOX, MLYCD, MMAA, MMAB, MMUT, MOCS1, MOCS2, MOGAT1, MOGAT2, MOGAT3, MOGS, MOV10L1, MOXD1, MPC1, MPC2, MPI, MPO, MPST, MRI1, MRM1, MRM3, MSMO1, MST1R, MT-ATP6, MT-ATP8, MT-CO2, MT-CO3, MT-CYB, MT-ND1, MT-ND2, MT-ND3, MT-ND4, MT-ND4L, MT-ND5, MT-ND6, MTAP, MTFMT, MTHFD1, MTHFD1L, MTHFD2, MTHFD2L, MTHFR, MTHFS, MTM1, MTMR1, MTMR12, MTMR2, MTMR3, MTMR6, MTMR7, MTPAP, MTR, MTREX, MUSK, MVD, MVK, MYBBP1A, MYO5B, NAA10, NAA15, NAA40, NAA60, NAAA, NADK, NADK2, NADSYN1, NAE1, NAGA, NAGK, NAGLU, NAGS, NAMPT, NANP, NANS, NAPRT, NARS1, NARS2, NAT16, NAT8, NAV2, NDST1, NDST2, NDST3, NDUFA1, NDUFA10, NDUFA11, NDUFA12, NDUFA13, NDUFA2, NDUFA3, NDUFA5, NDUFA6, NDUFA7, NDUFA8, NDUFA9, NDUFAB1, NDUFAF5, NDUFB1, NDUFB10, NDUFB11, NDUFB2, NDUFB3, NDUFB4, NDUFB5, NDUFB6, NDUFB7, NDUFB8, NDUFB9, NDUFC1, NDUFC2, NDUFS1, NDUFS2, NDUFS3, NDUFS4, NDUFS5, NDUFS6, NDUFS7, NDUFS8, NDUFV1, NDUFV2, NDUFV3, NEU1, NEU2, NEU3, NEU4, NIT2, NME1, NME2, NME3, NME4, NME5, NME6, NME7, NMNAT1, NMNAT2, NMNAT3, NMRK1, NNMT, NNT, NOP2, NOS1, NOS2, NOS3, NPC1, NPEPPS, NPR1, NPR2, NSD2, NSD3, NSDHL, NSF, NSUN3, NSUN4, NSUN5, NSUN6, NT5C, NT5C1A, NT5C1B, NT5C2, NT5C3A, NT5C3B, NT5DC3, NT5E, NT5M, NTAQ1, NTPCR, NTRK1, NTRK2, NTRK3, NUDT12, NUDT14, NUDT5, NUP107, NUP153, NUP155, NUP214, NUP35, NUP43, NUP50, NUP58, NUP62, NUP88, OARD1, OAT, OCRL, ODC1, OGDH, OGDHL, OGT, OLAH, OPLAH, OTC, OXCT1, OXCT2, OXSM, P4HA1, P4HA3, PADI1, PADI2, PADI3, PADI4, PAFAH1B1, PAFAH1B2, PAFAH1B3, PAFAH2, PAH, PAICS, PANK1, PANK2, PANK3, PANK4, PAOX, PAPOLB, PAPOLG, PAPSS1, PAPSS2, PARS2, PBK, PC, PCBD1, PCBD2, PCCA, PCCB, PCK1, PCK2, PCTP, PCYOX1, PCYT1A, PCYT1B, PCYT2, PDE10A, PDE11A, PDE1A, PDE1B, PDE1C, PDE2A, PDE3A, PDE3B, PDE4A, PDE4B, PDE4C, PDE4D, PDE5A, PDE6A, PDE6B, PDE6C, PDE6D, PDE6G, PDE6H, PDE7A, PDE7B, PDE8A, PDE8B, PDE9A, PDGFRA, PDGFRB, PDHA1, PDHA2, PDHB, PDHX, PDPR, PDSS1, PDSS2, PDXK, PDXP, PDZD4, PEAK1, PECR, PEMT, PFAS, PFKFB1, PFKFB2, PFKFB3, PFKFB4, PFKL, PFKM, PFKP, PGAM1, PGAM2, PGAM4, PGD, PGGHG, PGK1, PGK2, PGLS, PGM1, PGM2, PGM3, PGM5, PGS1, PHGDH, PHOSPHO1, PHOSPHO2, PHPT1, PHYH, PI4K2A, PI4K2B, PI4KA, PI4KB, PIF1, PIGA, PIGB, PIGC, PIGF, PIGG, PIGL, PIGN, PIGP, PIGQ, PIGS, PIGU, PIGV, PIGW, PIGX, PIGZ, PIK3C2A, PIK3C2B, PIK3C2G, PIK3C3, PIK3CA, PIK3CB, PIK3CD, PIK3CG, PIK3R1, PIK3R2, PIK3R3, PIK3R4, PIK3R5, PIKFYVE, PIP4K2A, PIP4K2B, PIP4K2C, PIP4P1, PIP4P2, PIP5K1A, PIP5K1B, PIP5K1C, PIPOX, PISD, PKLR, PKM, PLA2G10, PLA2G12A, PLA2G15, PLA2G1B, PLA2G2A, PLA2G2D, PLA2G2E, PLA2G2F, PLA2G3, PLA2G4A, PLA2G4C, PLA2G4D, PLA2G4E, PLA2G4F, PLA2G5, PLA2G6, PLA2G7, PLAAT3, PLB1, PLCB1, PLCB2, PLCB3, PLCB4, PLCD1, PLCD3, PLCD4, PLCE1, PLCG1, PLCG2, PLCH1, PLCH2, PLCL1, PLCL2, PLCXD2, PLCZ1, PLD1, PLD2, PLD3, PLD6, PLIN3, PLIN4, PLOD2, PLOD3, PLPBP, PLPP1, PLPP2, PLPP3, PLPP4, PLPP5, PLPP6, PLPPR2, PLPPR4, PLPPR5, PMM1, PMM2, PMPCA, PMVK, PNCK, PNLIP, PNLIPRP1, PNLIPRP2, PNLIPRP3, PNMT, PNP, PNPLA3, PNPLA4, PNPLA6, PNPLA7, PNPLA8, PNPO, PNPT1, POFUT4, POLA1, POLA2, POLB, POLD2, POLD3, POLE2, POLH, POLI, POLQ, POLR1A, POLR1C, POLR1D, POLR1E, POLR2A, POLR2B, POLR2D, POLR2E, POLR2F, POLR2G, POLR2H, POLR2I, POLR2J, POLR3A, POLR3B, POLR3F, POLR3GL, POLR3H, POLRMT, POMGNT1, POMT1, PON1, PON2, PON3, PPA1, PPA2, PPAT, PPCDC, PPCS, PPIP5K1, PPIP5K2, PPOX, PPP1CB, PPP1CC, PPP1R3B, PPP1R3C, PPT1, PPT2, PRAG1, PRDX1, PRDX2, PRDX3, PRDX6, PRKACA, PRKACB, PRKD1, PRMT8, PRMT9, PRODH, PRODH2, PRPF31, PRPS1, PRPS1L1, PRPS2, PSAT1, PSPH, PTDSS1, PTDSS2, PTEN, PTGDS, PTGES, PTGES2, PTGIS, PTGR1, PTGR3, PTGS1, PTGS2, PTK2, PTK6, PTP4A2, PTPDC1, PTPMT1, PTPN1, PTPN12, PTPN13, PTPN14, PTPN18, PTPN2, PTPN21, PTPN22, PTPN23, PTPN3, PTPN5, PTPN9, PTPRA, PTPRB, PTPRD, PTPRE, PTPRF, PTPRH, PTPRJ, PTPRM, PTPRQ, PTPRR, PTPRU, PTS, PXDNL, PXYLP1, PYCR1, PYCR2, PYCR3, PYGB, PYGL, PYGM, PYURF, QDPR, QPRT, QTGAL, RAD1, RAD54L2, RARS2, RBKS, RBP1, RBP4, RDH10, RDH11, RDH12, RDH13, RDH14, RDH16, RDH5, RDH8, RECQL, RECQL5, RENBP, RET, RFK, RHAG, RHBG, RHCG, RIPOR1, RNF123, ROR1, RPAP2, RPE, RPIA, RPN1, RPN2, RPP14, RRM1, RRM2, RRM2B, RRP8, RUVBL2, RWDD2A, RYK, SACM1L, SARDH, SARS2, SAT1, SAT2, SC5D, SCARF2, SCCPDH, SCD, SCD5, SCLY, SCP2, SDHA, SDHB, SDHC, SDHD, SDR16C5, SDR9C7, SDS, SDSL, SEPHS1, SEPHS2, SETD1A, SETD1B, SETD6, SETDB2, SFXN3, SGMS1, SGMS2, SGPL1, SGPP1, SGPP2, SGSH, SH3BP1, SH3GLB1, SHMT1, SHMT2, SI, SIRT1, SIRT2, SIRT3, SIRT5, SLC10A1, SLC10A2, SLC10A6, SLC11A1, SLC11A2, SLC12A1, SLC12A2, SLC12A3, SLC12A4, SLC12A5, SLC12A6, SLC12A7, SLC13A1, SLC13A2, SLC13A3, SLC13A4, SLC13A5, SLC14A1, SLC14A2, SLC15A1, SLC15A2, SLC16A1, SLC16A10, SLC16A2, SLC16A3, SLC16A4, SLC16A5, SLC16A6, SLC16A7, SLC16A8, SLC16A9, SLC17A1, SLC17A2, SLC17A3, SLC17A4, SLC17A5, SLC17A7, SLC18A1, SLC18A2, SLC19A1, SLC19A2, SLC19A3, SLC1A1, SLC1A2, SLC1A3, SLC1A4, SLC1A5, SLC1A6, SLC1A7, SLC20A1, SLC20A2, SLC22A1, SLC22A15, SLC22A16, SLC22A2, SLC22A3, SLC22A4, SLC22A5, SLC22A7, SLC22A9, SLC23A1, SLC23A2, SLC24A2, SLC24A3, SLC25A1, SLC25A10, SLC25A11, SLC25A12, SLC25A13, SLC25A14, SLC25A15, SLC25A16, SLC25A17, SLC25A18, SLC25A19, SLC25A2, SLC25A20, SLC25A21, SLC25A22, SLC25A26, SLC25A27, SLC25A28, SLC25A29, SLC25A3, SLC25A37, SLC25A4, SLC25A5, SLC25A6, SLC26A1, SLC26A2, SLC26A3, SLC26A4, SLC26A6, SLC26A8, SLC27A1, SLC27A2, SLC27A3, SLC27A4, SLC27A5, SLC27A6, SLC28A1, SLC28A2, SLC28A3, SLC29A1, SLC29A2, SLC29A3, SLC29A4, SLC2A1, SLC2A10, SLC2A11, SLC2A12, SLC2A13, SLC2A14, SLC2A2, SLC2A3, SLC2A4, SLC2A5, SLC2A6, SLC2A7, SLC2A8, SLC2A9, SLC30A1, SLC30A7, SLC32A1, SLC33A1, SLC34A1, SLC34A2, SLC34A3, SLC35A1, SLC35A2, SLC35B2, SLC35B4, SLC35C1, SLC35D1, SLC35D2, SLC36A1, SLC36A4, SLC37A1, SLC37A4, SLC38A1, SLC38A2, SLC38A3, SLC38A4, SLC38A5, SLC39A14, SLC39A2, SLC39A3, SLC39A4, SLC39A5, SLC39A6, SLC39A7, SLC39A8, SLC3A1, SLC3A2, SLC40A1, SLC43A1, SLC43A2, SLC44A1, SLC44A2, SLC44A3, SLC44A4, SLC44A5, SLC46A1, SLC47A1, SLC4A2, SLC4A4, SLC4A5, SLC4A7, SLC4A8, SLC51A, SLC51B, SLC5A1, SLC5A11, SLC5A12, SLC5A2, SLC5A3, SLC5A5, SLC5A6, SLC5A7, SLC5A8, SLC5A9, SLC6A11, SLC6A12, SLC6A14, SLC6A15, SLC6A18, SLC6A19, SLC6A2, SLC6A20, SLC6A3, SLC6A4, SLC6A5, SLC6A6, SLC6A7, SLC6A8, SLC6A9, SLC7A1, SLC7A10, SLC7A11, SLC7A2, SLC7A3, SLC7A5, SLC7A6, SLC7A7, SLC7A8, SLC7A9, SLC8A1, SLC8A3, SLC9A1, SLC9A2, SLC9A3, SLC9A4, SLC9A5, SLC9A7, SLC9A9, SLCO1A2, SLCO1B1, SLCO1B3, SLCO1C1, SLCO2A1, SLCO2B1, SLCO3A1, SLCO4A1, SMARCAL1, SMOX, SMPD1, SMPD2, SMPD3, SMS, SMYD2, SMYD3, SOAT1, SOAT2, SOD1, SOD2, SOD3, SORD, SPAST, SPCS1, SPCS2, SPCS3, SPHK1, SPHK2, SPR, SPRYD3, SPTLC1, SPTLC2, SQLE, SRD5A3, SRM, SRR, SSH1, SSH2, SSR4, ST3GAL1, ST3GAL2, ST3GAL3, ST3GAL5, ST3GAL6, ST6GAL1, ST6GAL2, ST6GALNAC1, ST6GALNAC2, ST6GALNAC6, ST8SIA1, ST8SIA5, STARD13, STARD3, STARD4, STARD5, STARD6, STARD7, STARD9, STS, STT3A, STT3B, SUCLA2, SUCLG1, SUCLG2, SULT1A1, SULT1A2, SULT1A3, SULT1B1, SULT1C2, SULT1C4, SULT1E1, SULT2A1, SULT2B1, SUOX, SUV39H2, SYK, SYNJ1, SYNJ2, TALDO1, TARBP1, TARS1, TARS2, TAT, TBCB, TCIRG1, TDO2, TEC, TECR, TENT2, TENT4A, TESK1, TFB1M, TFB2M, TGDS, TGS1, TH, THTPA, TIGAR, TK1, TK2, TKFC, TKT, TKTL1, TKTL2, TM7SF2, TMEM54, TMEM91, TMLHE, TMT1A, TMT1B, TNK1, TNK2, TNRC6B, TNS2, TPH1, TPH2, TPI1, TPK1, TPO, TPP1, TPST1, TPST2, TRDMT1, TREH, TRMT10B, TRMT13, TRMT9B, TRNT1, TST, TTK, TUFM, TUSC3, TXN, TXNRD1, TXNRD2, TXNRD3, TYK2, TYMP, TYMS, TYR, TYRP1, TYW2, UAP1, UAP1L1, UBAC2, UCK1, UCK2, UCKL1, UCP1, UCP2, UCP3, UEVLD, UGCG, UGDH, UGGT1, UGP2, UGT1A1, UGT1A10, UGT1A3, UGT1A4, UGT1A5, UGT1A6, UGT1A8, UGT2A1, UGT2A3, UGT2B10, UGT2B11, UGT2B15, UGT2B17, UGT2B28, UGT2B4, UGT2B7, UGT8, UMPS, UPB1, UPP1, UPP2, UQCR10, UQCR11, UQCRB, UQCRC1, UQCRC2, UQCRFS1, UQCRH, UQCRQ, UROC1, UROD, UROS, UST, UXS1, VAPA, VAPB, VARS1, VARS2, VCPKMT, VNN1, VNN2, WARS1, XDH, XPO6, XYLB, XYLT1, XYLT2, YARS1, YARS2, YES1, YKT6, ZDHHC1, ZDHHC13, ZDHHC14, ZDHHC15, ZDHHC16, ZDHHC17, ZDHHC20, ZDHHC23, ZDHHC24, ZDHHC3, ZDHHC4, ZDHHC5, ZDHHC8, ZDHHC9
Column: MSB-16-e9495-s014.xlsx-GENES-SHORT_NAME
Caption: used in this study together with all constraints and objective function is provided in **Table EV12**  Table EV12  Click here for additional data file

Genes (7): GALNT15, GALNT18, NDUFAF5, NT5C3B, OARD1, SLC51B, TRMT10B
Column: MSB-16-e9495-s014.xlsx-GENES-DESCRIPTION
Caption: used in this study together with all constraints and objective function is provided in **Table EV12**  Table EV12  Click here for additional data file

Genes (58): ADA, AXIN1, CCL11, CCL13, CCL19, CCL2, CCL20, CCL23, CCL25, CCL28, CCL3, CCL4, CCL8, CD244, CD274, CD40, CD5, CD6, CD8A, CDCP1, CSF1, CST5, CX3CL1, CXCL1, CXCL10, CXCL11, CXCL5, CXCL6, CXCL8, CXCL9, DNER, FGF19, HGF, IL10, IL10RB, IL12B, IL17A, IL18, IL6, IL7, KITLG, LIFR, LTA, MMP10, NTF3, OSM, S100A12, SIRT2, STAMBP, SULT1A1, TGFA, TNFRSF11B, TNFRSF9, TNFSF10, TNFSF11, TNFSF12, TNFSF14, VEGFA
Column: MSB-16-e9495-s013.xlsx-Table_EV11-Unnamed_0
Caption: point and presented the markers that were significantly (ANOVA test, adjusted P < 0.05; **Table EV11**)  Table EV11  Click here for additional data file

Paper: PMC7184219 (part 2 of 3)
